Paper: PMC9890135
Source: Rummagene, which extracts columns of genes from supplementary tables. Genes are given as human symbols even where the study used another organism, and not in the table's order.

Column: 179.nxml--Unnamed_0
Caption: in cellular models. In biochemical assays, XL092 potently inhibited MET, AXL, MER, and VEGFR2 (**Table 1**)  XL092 inhibits human kinase enzymatic activity and cellular kinase activityKinaseMETVEGFR2AXLMERTYRO3
Genes (5): AXL, KDR, MERTK, MET, TYRO3

Column: mct-22-0262_supplementary_figures_and_tables_suppsft.docx-1-Protein_tyrosine_kinase
Caption: Supplementary Figures and Tables with adjoining Legends  Click here for additional data file
Genes (46): LYN, EPHA8, ALK, HCK, EPHA1, NTRK1, MET, MST1R, EIF2AK3, DDR1, MAP4K5, FER, HIPK4, EPHA3, PTK6, STK10, BTK, SRMS, MERTK, LIMK1, PTK2B, FLT1, FRK, EPHB2, EPHB1, EPHA7, RET, FYN, FLT4, EPHB4, NTRK2, DDR2, FGR, EPHA2, MAP3K20, RIPK2, AXL, LCK, CSF1R, BLK, TNIK, NTRK3, ROS1, EPHA4, EPHA5, MAPK13

Column: mct-22-0262_supplementary_figures_and_tables_suppsft.docx-2-Protein_tyrosine_kinase
Caption: Supplementary Figures and Tables with adjoining Legends  Click here for additional data file
Genes (20): MERTK, SRMS, EPHA2, FRK, LCK, HCK, HIPK4, AXL, DDR1, PTK6, MET, NTRK3, RIPK2, EPHA8, CSF1R, EPHA5, MST1R, FLT1, FLT4, DDR2
